Paper: PMC12212150
Gene lists read by software from the paper's tables and supplementary files (Rummagene). Names were converted to human gene symbols, whatever the organism studied; row order is not kept.

Column: mmc2.xlsx-Sheet1-Gene_Symbol
Genes (78): ABI3BP ACVR2A ADD2 AKAP12 AMOT ANK3 APOL6 ARL4C AUH AXIN2 BHLHE40 C21orf58 CAMK2N1 CDC25A CLIC6 COL1A1 COL6A3 DCLK1 DMPK DPYSL2 DUSP7 ELOVL2 EMP2 FAM110B FGF7 FNBP1L GLIS3 GPRC5A GREM1 HDAC5 IGSF3 IL1R1 ILDR2 IRF2 KCNJ2 LSAMP MAN1A1 MAP9 METRNL METTL21A MME MT1E NFIA NOVA1 NPR3 NR3C2 PDE4B PDE4D PDLIM1 PEG10 PER1 PHGDH PIM1 PLAG1 PODXL PRKCE PRMT2IP PTGFRN RACGAP1 RCAN1 RSPO3 SEMA6A SERPINE1 SFRP1 SH3PXD2A SLC36A1 SMS ST3GAL1 THBS2 TRIM25 TSHZ2 TSKU TULP4 VSIG10 WWP1 ZC3H12B ZNF273 ZNF506
